Paper: PMC12487817
Source: Rummagene, which extracts columns of genes from supplementary tables. Genes are given as human symbols even where the study used another organism, and not in the table's order.

Column: Supplemental_Material.pdf-2-Unnamed_0
Genes (7): RPS15, RPS16, RPS17, RPS18, RPS19, RPS20, RPS21
